Paper: PMC8755774
Source: Rummagene, which extracts columns of genes from supplementary tables. Genes are given as human symbols even where the study used another organism, and not in the table's order.

Column: 41419_2021_4483_MOESM6_ESM.xlsx-genelist-Genes_Down-regulated; 41419_2021_4483_MOESM6_ESM.xlsx-genelist-Unnamed_1
Caption: tumor tissues from two clones of SMYD2 deficient and WT HT-29 cells. We found **1**  Supplementary Table
Genes (204): A4GALT, ABCG1, ABLIM2, ABTB3, ACHE, ACP5, ACTA1, ADCY9, ADGRF1, ADH1C, ADH6, ADM2, ADRA2A, AKR1E2, AKR7A3, ANO1, ANPEP, ANXA13, ANXA8, APLN, ARL11, AXL, B3GNT4, B4GALNT1, BGN, BNIP5, BST2, BTNL8, C2orf72, C4A, CACNG4, CAMK1D, CCL24, CCNI2, CD14, CD24, CDH17, CDHR2, CDX1, CDX2, CDYL2, CEACAM18, CEACAM5, CEACAM6, CGREF1, CHST3, CHST4, CHST5, CIDEC, CLEC11A, CMPK2, COXFA4L3, CPNE7, CRYBG1, CTSS, CXCL11, CXCR3, CYP27A1, CYP2S1, CYP4F3, DDX60, DHRS9, DPYSL2, DRD2, DSG3, ELAPOR2, EPB41L1, EPHB2, EPHB6, EPSTI1, ETV7, F2R, F3, FAM131B, FOXC1, FOXL1, GAS6, GASK1B, GATA3, GBP1, GBP4, GLIPR1, GPA33, GUCY2C, HELZ2, HERC5, HERC6, HYAL4, IFI44, IFI44L, IFI6, IFIT1, IFIT2, IFIT3, IFITM1, IGFBP2, IL20RA, IL34, INSM1, IRF8, ISG20, ISL2, ITPKA, KCNC3, KCNE3, KCNJ3, KIF26B, KLK1, LAMP3, LBH, LDLRAD4, LRRC3, LTBP1, LTK, LY6E, MARCKS, MCUB, ME1, MEP1A, MGAM2, MGAT4A, MS4A8, MTM1, MUC17, MUC4, MX1, MX2, MYO1A, MYO1B, MYRFL, NCOA7, NEURL1B, NR1I2, NRP1, OAS1, OAS2, OASL, PAPLN, PGF, PHGR1, PIK3CB, PIP5K1B, PIWIL2, PLAC8, PLBD1, PLEKHS1, PLIN2, PLS1, PLSCR1, PLTP, PNMA2, PPP1R14C, PPP1R14D, PSMB9, PTGES, RAB11FIP1, RGCC, RIGI, RNF157, RSAD2, RTP4, SAMD9L, SECTM1, SERPINE2, SHANK3, SI, SIGLEC12, SLC14A1, SLC15A3, SLC22A3, SLC27A5, SLC38A5, SLC5A9, SLCO2B1, SMPD3, SOSTDC1, SOWAHA, SPIRE1, SRPK3, SSTR5, ST18, STS, SYT12, TAP1, TLDC2, TLE2, TM4SF4, TM4SF5, TMEM150B, TMPRSS2, TMPRSS4, TRIM22, TRIM29, TRPC1, UBE2L6, USP18, VNN1, WNT4, XAF1, XK, XKR9, XYLT1, ZBP1, ZNF331

Column: 41419_2021_4483_MOESM6_ESM.xlsx-genelist-Genes_Up-regulated; 41419_2021_4483_MOESM6_ESM.xlsx-genelist-Unnamed_4
Caption: tumor tissues from two clones of SMYD2 deficient and WT HT-29 cells. We found **1**  Supplementary Table
Genes (140): AASS, ADAMTS7, ADD2, AMOT, APCDD1L, ARAP3, ARHGAP31, ARHGAP40, ASB9, ATP11C, ATP13A4, BCHE, BPIFB2, C6, CAD, CD33, CEP85L, CERCAM, CFAP74, CLEC2D, COL9A2, COL9A3, CPLX2, CRYGN, CSAG3, CSPG4, CSRNP3, CST1, CTHRC1, CYP26B1, DACH1, DGKG, DMKN, DPYSL3, DRC12, EFCAB13, FEZF1, FRMD6, FRZB, FXYD2, GABRA3, GABRP, GCKR, GLIS1, GNRH2, GPBAR1, GPR162, GPR20, GPX8, HHIPL2, HLA-DOA, HOGA1, HSPA12A, HYAL1, IL1A, INTS6L, ISY1, ITGA10, KCNH8, KIAA0319, KRT13, KRTAP17-1, LRFN1, MAGEA6, MAST1, MCAM, MRAS, NEK5, NFE2, NOTCH4, OLFM2, PCDHB13, PCDHB16, PCDHB2, PCDHB9, PCDHGA4, PCDHGA5, PCDHGA6, PCDHGA7, PCDHGB1, PCDHGB2, PCDHGB3, PDE4B, PLPPR1, PNPLA3, PPARGC1A, PPP2R3A, PREX1, RASSF8, RGS1, RGS2, SCD5, SCN9A, SERP2, SESN3, SGCA, SLC16A8, SLC22A15, SLC26A9, SLC9A5, SMIM45, SNX10, SOAT1, SOX2, SUCNR1, SYN1, TANC2, TNFRSF19, TOGARAM2, TRABD2B, TRPM2, TSPAN32, TTLL7, VAV3, VCAM1, WDR86, WWTR1, ZDHHC2, ZFP14, ZNF141, ZNF253, ZNF391, ZNF429, ZNF432, ZNF480, ZNF503, ZNF529, ZNF550, ZNF569, ZNF577, ZNF585A, ZNF607, ZNF649, ZNF701, ZNF737, ZNF772, ZNF793, ZNF808, ZNF83, ZNF850
